Paper: PMC8095246
Gene lists read by software from the paper's tables and supplementary files (Rummagene). Names were converted to human gene symbols, whatever the organism studied; row order is not kept.

Column: DataSheet_1.docx-0-Up-regulated_DEGs_in_tumor
Caption: listed based on their respective logFC (base 2 logarithm of fold change) values ( **Supplementary Table 1**)  Click here for additional data file
Genes (204): ABCA12 ABCA3 ABCA8 ABI3BP ACVRL1 ADAM12 ADAMDEC1 ADCY4 ADH1B AGER ALKAL2 ANLN APOL3 ARHGEF26 ASPA ASPM ATAD2 AURKA BMP5 C14orf132 C16orf89 C8B CA2 CAB39L CAVIN1 CBX7 CCDC68 CCL23 CD34 CD93 CDCA3 CDCA8 CEP55 CFD CHEK1 CLEC14A CLEC1A CLIC3 CLIC5 CNTN6 COL3A1 COL5A1 COMP COXFA4L3 CPED1 CTHRC1 CXCR2 CYP24A1 DPEP2 DPT DPYSL2 DYNLRB2 EDN1 ELAPOR2 EMCN EML1 ENTREP1 ERG ESAM ETV4 FABP4 FAM107A FAM216B FANCI FAP FBP1 FCN1 FCN3 FDCSP FERMT2 FGFBP2 FGR FOLR1 FOS FOSB FOXF1 FPR2 FUT2 FXYD1 GALNT14 GALNT7 GCNT3 GDF10 GGTLC1 GIMAP1 GIMAP4 GIMAP7 GLDN GNLY GPA33 GPM6B GPT2 GPX2 GYPC HEG1 HHIP HMMR HS6ST2 HSPB6 HSPB8 ICAM2 ID1 ID4 IGSF10 IGSF9 IL33 ITM2A KCNK3 KDELR3 KIF11 KIF14 KIF15 KIF2C KIF4A KL KLF4 KRT15 LAD1 LAMP3 LIFR MAMDC2 MCEMP1 MDK MEIS1 MFAP4 MKI67 MME MMP12 MMRN1 MNDA MS4A15 MYBL2 MYOC NCKAP5 NEK2 NEXN NR4A2 NRN1 OCIAD2 OGN PAFAH1B3 PAPSS2 PDE2A PDIA4 PKIG PLAU PLSCR4 PPAT PPBP PPP1R14A PROK2 PTGS2 PTPRB RASSF2 RGS17 RMI2 ROBO4 RRM2 S100A12 S100A3 S1PR1 SACK1D SBSPON SCG5 SCGB3A1 SCN4B SECISBP2L SELE SELENBP1 SEMA5A SFTPC SH3BP5 SLC14A1 SLC1A1 SLC2A1 SLIT2 SLPI SOX17 SPMIP6 SPOCK2 SPP1 ST6GALNAC3 STEAP1 SYNM TCEAL2 TFAP2A TGFBR2 TGFBR3 THBS2 THY1 TIMP3 TMPRSS11E TMT1B TOX2 TPX2 TRIM59 TTK UBE2T VGLL3 VSIG4 VWF WASF3 ZBED2 ZNF385B

Column: DataSheet_1.docx-0-Up-regulated_DEGs_in_tumor_2
Caption: listed based on their respective logFC (base 2 logarithm of fold change) values ( **Supplementary Table 1**)  Click here for additional data file
Genes (206): ABCA6 ACKR1 ADAMTS1 ADRB1 AGR3 AGTR2 AKR1B10 ANGPT1 ANKRD22 ANXA3 AOC3 APOBEC3B AQP1 AQP4 ARHGAP6 ASF1B BCHE BIRC5 BMAL2 BMP2 BTNL9 C1orf162 CA4 CALCRL CAMK2N1 CAPN3 CAV1 CCDC102B CCDC69 CCNB1 CCNE2 CD36 CD52 CDC20 CDC45 CDCA5 CDCA7 CDH3 CDH5 CDKN3 CDO1 CEACAM5 CENPF CFL2 CHRDL1 CKAP2L CKS1B CLDN10 CLDN5 COL10A1 COL1A1 COL5A2 CRYAB CSF3 CSRNP1 CXCL13 CXCL14 CXCL2 CXCL3 CYBRD1 CYP4B1 DACH1 DLC1 DNAJC12 DSG2 DSP DUOX1 EFEMP1 EMP2 EZH2 FAT4 FBLN5 FERMT1 FGD5 FHL5 FILIP1 FMO3 FOXM1 FRMD3 FRY FXYD6 GIMAP8 GJB2 GJB6 GKN2 GPC3 GPIHBP1 GPM6A GRK5 H2BC5 H2BC9 HIGD1B HJURP HLF HMGB3 HPGD HYAL1 ICAM4 ID1 IGF2BP3 IGFBP3 JAM2 KANK3 KCNT2 KDR KIF20A KISS1R KLF6 LGSN LHFPL6 LIMCH1 LRRC36 LRRN3 LYVE1 MAD2L1 MAL MAP7D2 MCM2 MCM4 MFAP2 MMP1 MMP13 MMP28 MMP7 MS4A2 MYCT1 MYOCD NCAPG2 NEDD4L NPNT NTN4 OIP5 OLFML1 P2RY14 PALMD PCDH17 PCLAF PCOLCE2 PDK4 PEBP4 PGC PLAC8 PLEK2 PLLP PODXL PRICKLE2 PROS1 PSAT1 PTGDS PTGFRN PTPN21 RAMP2 RBMS3 RGN RRAS RSPH1 RTKN2 RXFP1 S100A2 S100A4 SASH1 SCARA5 SCGB1A1 SCGB3A2 SCN7A SELP SEMA3E SEMA6A SERPINB5 SFN SFTPD SHCBP1 SLC12A8 SLC19A3 SLC39A8 SLC6A14 SLC6A4 SLC7A5 SLCO2A1 SOCS2 SOX7 SPAG4 SPC25 SPINK1 SULF1 SUSD2 SYNC TCF21 TCN1 TENT5B THBD TM6SF1 TMEM100 TMEM139 TMEM47 TMOD1 TREM1 TRHDE TRPC6 UGT8 VEPH1 VSIG2 WFDC1 ZBBX ZBTB16 ZFP36

Column: DataSheet_1.docx-0-Up-regulated_DEGs_in_tumor_4
Caption: listed based on their respective logFC (base 2 logarithm of fold change) values ( **Supplementary Table 1**)  Click here for additional data file
Genes (203): ABCG2 ABLIM3 ACADL ADAMTS8 ADAMTSL3 ADIRF ADRB2 AGTR1 AKAP12 ALOX5AP ANGPTL1 ANKRD29 AOX1 APOLD1 AQP9 ARHGEF6 ARRB1 C1QTNF7 C4BPA C5AR1 C7 CACNA2D2 CASKIN2 CASQ2 CAVIN2 CCBE1 CCN4 CCN5 CCNA2 CD69 CDC6 CDK1 CENPE CENPK CENPU CHI3L2 CIMIP1 CLDN18 COL11A1 CORO2B COX7A1 CP CPA3 CPB2 CRABP2 CST1 CTNNAL1 CX3CR1 CYP2B6 CYYR1 DAPK2 DENND3 DEPDC1 DEPDC1B DLGAP5 DMBT1 DNASE1L3 DTL ECRG4 ECT2 EDNRB EGLN3 EPAS1 EXO1 F8 FHL1 FIBIN FLI1 FLRT3 GGCT GHR GIMAP6 GINS1 GLIPR2 GMFG GNG11 GPR146 GPR87 GPRC5A GPX3 GREM1 GRIA1 GSTM5 HBB HORMAD1 HPGDS HSD17B6 ID1 IL18R1 IL18RAP IL6 IL7R ITGA8 ITIH5 ITLN1 KLF2 KLRF1 KNTC1 KRT6B LDB2 LGI3 LIMS2 LPL LRRC32 LRRN4 MARCO MELK MMP11 MMP9 MMRN2 MND1 MT1M MXRA5 MYADM MYH10 NAPSA NCAPG NCAPH NDC80 NDNF NMU NOSTRIN NPR1 NQO1 NUF2 OLR1 PBK PCP4 PDE8B PDZD2 PECAM1 PIP5K1B PLA1A PLA2G1B PLEKHH2 PLOD2 POLE2 PPARG PPP1R15A PRAME PRC1 PTPRM PTTG1 PTX3 PYCR1 RAD51AP1 RAI2 RAMP3 RAPGEF4 RASL12 REEP1 RERG RFC4 RGCC RHOJ RNF182 RPL39L SACK1A SCEL SEMA3G SERTM1 SFTPB SGCG SGPP2 SH2D3C SIX1 SLC46A2 SLC6A8 SLC7A11 SOSTDC1 SPARCL1 SPOCK1 SPRR1B SRD5A1 SRPX ST6GALNAC5 STARD8 STIL STX11 STXBP6 SUGCT SYNE1 TEK TIE1 TK1 TMEM178A TMEM74B TMEM88 TMPRSS4 TNFRSF21 TNNC1 TNS1 TOP2A TPPP3 TRIP13 TSPAN7 TYMS UBE2C VIPR1 WFS1 WIF1 XDH ZWINT

Column: DataSheet_1.docx-3-DPT
Caption: listed based on their respective logFC (base 2 logarithm of fold change) values ( **Supplementary Table 1**)  Click here for additional data file
Genes (21): BEX1 CCL2 CD2 CHRDL1 CP CYP1B1 FCN3 GLIPR1 HLA-DMA HLA-DRA IL10RA LAPTM5 NAPSA PBK PEBP4 PLEK SASH3 SFRP2 SPINK1 STEAP4 TFEC

Column: DataSheet_1.docx-3-SERPING1
Caption: listed based on their respective logFC (base 2 logarithm of fold change) values ( **Supplementary Table 1**)  Click here for additional data file
Genes (21): ABCA6 AIM2 ARHGEF6 BEX2 BIRC3 C3 CD52 FBP1 FDCSP GIMAP4 GZMB HLA-DMB IL2RG LAX1 MZB1 OGDHL OLR1 S100A8 SLA SLC6A14 TUBB2B

Column: DataSheet_1.docx-3-SFRP4
Caption: listed based on their respective logFC (base 2 logarithm of fold change) values ( **Supplementary Table 1**)  Click here for additional data file
Genes (20): ADH1B C1S CCL5 CCR7 CD86 CEACAM6 CHGB CXCL11 ENTPD1 GNG4 LYVE1 MSLN MUC1 NEXN PECAM1 RARRES1 SLAMF8 SLC34A2 TREM1 TYROBP

Column: DataSheet_1.docx-3-PLN
Caption: listed based on their respective logFC (base 2 logarithm of fold change) values ( **Supplementary Table 1**)  Click here for additional data file
Genes (20): ABI3BP AQP9 C16orf89 C1orf162 CCL18 CSF1R CXCL17 FCER1G FGL2 FYB1 ICAM1 INA MFAP4 MRAP2 MSR1 RASGRP1 SFTPB SLAMF7 SRGN THEMIS2

Column: DataSheet_1.docx-3-RASSF2
Caption: listed based on their respective logFC (base 2 logarithm of fold change) values ( **Supplementary Table 1**)  Click here for additional data file
Genes (20): C3AR1 C7 CCDC69 CD27 CHI3L1 CLEC5A CORO1A DMBT1 ITK LTF MS4A1 NCF4 NDNF NEFL PGC PLA2G1B PTPRC RAB31 RAB3B TLR8

Column: DataSheet_1.docx-3-CD14
Caption: listed based on their respective logFC (base 2 logarithm of fold change) values ( **Supplementary Table 1**)  Click here for additional data file
Genes (20): AQP4 BTN3A3 C1QB CCL21 CLGN CXCL10 CXCL13 EMP3 FPR3 GMFG GPNMB HLA-DPA1 IGSF6 IL7R LCP1 MS4A6A NCF2 PCSK1 PIGR PLAAT4

Column: DataSheet_1.docx-6-ABCA6
Caption: listed based on their respective logFC (base 2 logarithm of fold change) values ( **Supplementary Table 1**)  Click here for additional data file
Genes (7): AQP9 CD52 DPT GMFG MMP7 PBK SCGB3A1

Column: DataSheet_1.docx-6-ABI3BP
Caption: listed based on their respective logFC (base 2 logarithm of fold change) values ( **Supplementary Table 1**)  Click here for additional data file
Genes (7): ARHGEF6 CHRDL1 FBP1 HPGD MMRN1 PEBP4 SFTPB

Column: DataSheet_1.docx-6-ADAMDEC1
Caption: listed based on their respective logFC (base 2 logarithm of fold change) values ( **Supplementary Table 1**)  Click here for additional data file
Genes (7): C16orf89 CP FCN3 HPGDS NAPSA PECAM1 SLC6A14

Column: DataSheet_1.docx-6-ADH1B
Caption: listed based on their respective logFC (base 2 logarithm of fold change) values ( **Supplementary Table 1**)  Click here for additional data file
Genes (7): C1orf162 CXCL13 FDCSP IL7R NDNF PGC SPINK1

Column: DataSheet_1.docx-6-ALOX5AP
Caption: listed based on their respective logFC (base 2 logarithm of fold change) values ( **Supplementary Table 1**)  Click here for additional data file
Genes (7): C7 CYP4B1 FLRT3 LYVE1 NEXN PLA2G1B TREM1

Column: DataSheet_1.docx-6-AQP4
Caption: listed based on their respective logFC (base 2 logarithm of fold change) values ( **Supplementary Table 1**)  Click here for additional data file
Genes (7): CCDC69 DMBT1 GIMAP4 MFAP4 OLR1 RASSF2 VGLL3

Column: DataSheet_1.docx-8-Unnamed_0
Caption: listed based on their respective logFC (base 2 logarithm of fold change) values ( **Supplementary Table 1**)  Click here for additional data file
Genes (15): ALOX5AP AQP9 ARHGEF6 CD52 CXCL13 FBP1 FDCSP GMFG HPGD HPGDS IL7R LYVE1 OLR1 PECAM1 SLC6A14

Column: DataSheet_1.docx-9-Unnamed_0
Caption: listed based on their respective logFC (base 2 logarithm of fold change) values ( **Supplementary Table 1**)  Click here for additional data file
Genes (9): ADH1B CHRDL1 DMBT1 MMP7 OLR1 PBK PLA2G1B SCGB3A1 TREM1

Column: DataSheet_1.docx-10-Gene_symbol
Caption: listed based on their respective logFC (base 2 logarithm of fold change) values ( **Supplementary Table 1**)  Click here for additional data file
Genes (13): ADH1B CD274 CD8A CHRDL1 DMBT1 GZMB MMP7 NOS2 OLR1 PBK PLA2G1B SCGB3A1 TREM1
